Paper: PMC7194368
Gene lists read by software from the paper's tables and supplementary files (Rummagene). Names were converted to human gene symbols, whatever the organism studied; row order is not kept.

Column: pone.0232630.s004.docx-0-Antibody
Caption: Biotechnology (Santa Cruz, CA, USA). The detailed information of the antibodies was listed in **S1 Table**  List of antibodies.(DOCX)  Click here for additional data file
Genes (6): DDIT3 ATF4 MAPK1 HSPA5 XBP1 MAPK3

Column: pone.0232630.s005.docx-0-Gene
Caption: were quantified by real-time PCR using gene-specific primers. Primer sequences used are provided in **S2 Table**  List of QPCR primers.(DOCX)  Click here for additional data file
Genes (5): DDIT3 IL6 ATF4 CCL2 HPRT1
